Gene lists read by software from the paper's tables and supplementary files (Rummagene). Names were converted to human gene symbols, whatever the organism studied; row order is not kept.

Genes (5): HDAC11, HDAC3, SIRT3, SIRT4, SIRT6
Column: fmolb-10-1130183.nxml--Enzyme
Caption: demonstrate their different roles in the metabolic profile and exercise response of skeletal muscle (**Table 1**)  Role of HDACs in skeletal muscle following exercise identified by different mouse models. SkM, skeletal muscle, KO, knock out, KI, knock in. All the described genetically engineered mouse models were generated by germline manipulationHDAC3↑exercise endurance fatigue resistanceHDAC4 HDAC5↑whole-body energy expenditureSIRT 1SIRT3SIRT4SIRT6HDAC11

Paper: PMC10050567
